Paper: PMC4748123
Gene lists read by software from the paper's tables and supplementary files (Rummagene). Names were converted to human gene symbols, whatever the organism studied; row order is not kept.

Column: ncomms10442-s2.xlsx-Column_F-Unnamed_1
Caption: Supplementary DataSupplementary Data 1. Affymetrix analysis in tumour derived CD133hi/CD44lo vs CD133lo/CD44lo cells (GSE69280)
Genes (605): AATF ABCA1 ABCC4 ABCG2 ACACA ACACB ACADM ACAT1 ACAT2 ACLY ACOT7 ACOT9 ACTB ACTL8 ACTN1 ACTR5 ADAR ADCY1 ADD3 ADGRG2 ADIRF AGTR1 AHNAK2 AK1 AK4 AKAP12 AKAP8L AKR1B10 AKR1C1 AKR1C2 AKR1C3 ALDH3A2 ALDH3B1 ALDH3B2 ALDH5A1 ALDH6A1 ALDH7A1 ALDOC AMIGO2 ANG ANKRD26 ANKRD6 ANXA6 AOX1 AP1M2 AP2B1 APLP2 APOD APOLD1 ARF6 ARFGEF2 ARHGAP29 ARL4C ARMC9 ARMCX1 ARMCX2 ARNT2 ASCL1 ASNS ASPH ASS1 ASTN2 ATAD2 ATF5 ATF7IP2 ATIC ATP6V1A ATP8A1 ATRNL1 ATXN1 ATXN3 AUTS2 BAG3 BASP1 BBOF1 BCAS1 BET1 BHLHE41 BIRC5 BLTP2 BMAL1 BNIP3 BOP1 BPIFA1 BRAF BRCC3 BRINP3 BTG2 C17orf75 C1RL CA2 CA8 CAB39 CADM1 CALHM2 CAMK2B CAMTA1 CAP2 CAPNS1 CCDC28A CCN1 CCN2 CCT2 CD24 CD36 CD44 CD59 CDC14B CDC25B CDC37 CDC5L CDK14 CEACAM6 CERK CFAP69 CFB CHD1 CHN1 CHST15 CKAP4 CLDN3 CLGN CLIC3 COL21A1 COL3A1 COL4A5 COL5A2 COL6A3 CORO1C CP CPB1 CPLANE1 CPSF1 CREB3L2 CRISP2 CRISP3 CRK CRLF3 CRY2 CRYZ CSE1L CSNK1A1 CSTA CTBP1 CTC1 CTPS1 CTSC CUL4B CXADR CXCR4 CYB5A CYC1 CYP1A1 CYP1B1 CYP2C8 CYP51A1 DACH1 DBNDD1 DCUN1D4 DDAH2 DDX3X DDX60 DHFR DHRS2 DHRS3 DLG1 DMP1 DNAJC12 DNAJC22 DNAJC9 DNMBP DRD1 DSG2 DST DTNA DTX4 DUSP4 EEF1A2 EEF1D EFEMP1 EGLN3 EID1 EIF2S1 EIF4A1 EIF5A ELAPOR1 ELF3 ELK3 ENO1 ENPP1 ENTREP1 EPAS1 EPHA3 EPPK1 ERBB4 ERLIN2 ERO1B EVL EXOC5 FADS1 FADS3 FAM110B FAM13A FAM174B FAM234B FAM3C FARSA FASN FASTKD1 FBL FCGRT FECH FEN1 FGF13 FLNA FMO5 FN1 FOLH1 FRY FSTL3 FUT9 GABPB1 GABRG2 GALNT1 GALNT6 GCA GCHFR GCN1 GDE1 GDPD3 GFRA1 GFUS GGH GHR GLS2 GLUL GNAI3 GNB5 GOT1 GPER1 GPI GPS1 GREB1 HBP1 HERC6 HEXIM1 HEY1 HGS HILPDA HNRNPH1 HOPX HOXA1 HOXB2 HSD17B11 HSP90AA1 HSP90AB1 HSPA4 HSPA8 HSPA9 HSPB1 HSPB8 ID1 ID2 ID4 IDH1 IFI27 IFI6 IFIH1 IFIT1 IFIT3 IFITM1 IFITM3 IFT22 IGFBP3 IL27RA ILF3 IRF1 IRF2 IRF7 IRF9 ISG15 ITGA8 ITGB4 JARID2 JPT1 KCNE4 KCNJ8 KCNK15 KCTD3 KIF18A KIF20A KIF3A KLC1 KLF2 KLF5 KLF6 KLF7 KLHDC10 KLK11 KREMEN2 KRT15 KRT19 KRT20 KRT8 KRT81 KTN1 L1CAM LAMB1 LCN2 LDHB LDOC1 LGALS1 LIMCH1 LMBRD1 LMNA LPIN1 LRRC17 MAFB MAGEA3 MAGEA6 MAGED1 MAK16 MAN1A1 MANSC1 MAOA MAP2K4 MAP4K4 MAPRE1 MARCKS MAT2A MATN2 MCM10 MCM4 MDK MECOM MED13L METTL18 MGLL MKI67 MMP16 MMP19 MRPL12 MSH6 MSX1 MT1X MT2A MTERF1 MTMR11 MUC5AC MYC MYCL MYG1 MYLIP MYO1B MYO1D NACA NAMPT NCAPG NEDD4L NEDD9 NFIB NHERF1 NIBAN1 NMT2 NOLC1 NPAS2 NPAS3 NQO1 NR2F1 NR2F2 NR3C1 NR3C2 NR4A3 NRCAM NUDT4 NUP85 NXT2 OAS1 OAS2 OAS3 OASL ODC1 OGFOD3 OGT OLFM1 ORC5 ORMDL2 P2RX4 P2RY2 P4HA2 P4HB PAH PAOX PAPOLA PARP2 PAWR PCDH7 PCDH9 PCSK2 PCYOX1L PDCD4 PDE3B PDGFC PDGFRL PELI1 PEX11A PFAS PFKP PFN1 PGCKA1 PGD PHF20L1 PHLDA1 PIBF1 PICALM PIM1 PKIA PKM PLA2G10 PLAGL2 PLBD1 PLCB4 PLEKHS1 PLIN2 PLK2 PMAIP1 PMP22 PNISR PNMA1 PODXL PON2 POT1 PPARG PPFIA4 PPFIBP2 PPP4R3A PREPL PRKDC PRRG1 PSCA PSEN1 PSMD11 PSMG1 PTGER4 PTK2 PTP4A3 PTPRN2 PUDP PZP QDPR RAB27A RASGRP1 RBBP5 RBM25 RBM47 RBM8A RECQL5 RET RETSAT RGCC RGS16 RGS2 RHOB RHOBTB3 RHOT1 RIGI RIN2 RMND5B RNASE4 RNF14 RPL37A RPS11 RTN4 RUFY3 RUSC1 S100A14 S100A4 S100P SATB2 SCARB2 SCNN1A SCUBE2 SCUBE3 SDF4 SEC14L1 SECTM1 SEL1L SELL SERHL2 SERP1 SERPINA3 SFT2D2 SGCB SGCG SGK1 SGPP1 SGSH SHMT1 SIRT7 SIX1 SKIC3 SLC16A7 SLC25A10 SLC26A2 SLC27A6 SLC38A10 SLC39A8 SLC6A14 SLC7A2 SLCO3A1 SLF2 SLITRK5 SMARCA2 SMARCA4 SMPDL3A SOX4 SOX9 SP110 SPANXC SPOCK1 SPP1 SPRY1 SQLE SRI SRR SRSF5 SRSF6 SSPN STAT1 STEAP1 STIP1 STK39 SYBU SYNGR3 SYTL2 TACC1 TAGLN2 TBC1D30 TCEA2 TEAD4 TEFM TENM1 TESC TFAP2C TFPI2 TGFB2 THBS1 TIGAR TKT TLE4 TM2D1 TM4SF1 TMC6 TMED2 TMEM123 TMEM45A TMEM59 TMEM97 TMF1 TMPRSS3 TMSB10 TMX4 TNFAIP3 TNFRSF21 TNKS2 TNS3 TP53I3 TPD52 TPK1 TRAK1 TRIM2 TRIM31 TSFM TSPAN12 TSR1 TTF1 TTI2 TUBA1A TUBB6 UBA1 UBL3 UGDH UPK1A UPK3B URI1 USP15 USP18 VDAC1 VGLL1 VILL VIM WASL WBP2 WSB1 XAF1 YIPF6 YLPM1 YTHDC2 ZMYND8 ZNF207 ZNF222 ZNF354A ZNF528 ZNF654 ZNF764

Column: ncomms10442-s2.xlsx-Column_G-Unnamed_1
Caption: Supplementary DataSupplementary Data 1. Affymetrix analysis in tumour derived CD133hi/CD44lo vs CD133lo/CD44lo cells (GSE69280)
Genes (687): A2M ABCA1 ABCC3 ABCC4 ABCG2 ABHD2 ABLIM1 ACACA ACACB ACAT1 ACLY ACOT7 ACOT9 ACP6 ACSS3 ADCY1 ADCY3 ADD3 ADM ADORA2B AGTR1 AHCY AHNAK2 AHR AIDA AKAP12 AKR1C1 AKR1C2 ALDH3A2 ALDH3B1 ALDH3B2 ALDH7A1 ALOX5 ANG ANGPTL4 ANKRD6 ANXA1 ANXA6 AOPEP APH1B APOC1 AQP3 AREG ARHGDIA ARL14 ARL8B ARMC9 ARMCX2 ASCL1 ASPH ASPM ASPSCR1 ASS1 ASTN2 ATAD2 ATF5 ATP1B1 ATP2A3 ATP2B4 ATRNL1 ATXN1 AURKB AUTS2 B4GALT4 BAG3 BASP1 BBOF1 BCAS1 BET1 BHLHE41 BID BIRC5 BPIFA1 BRAF BRD8 BUB1 BUB1B BZW1 C17orf75 CA2 CACNB2 CAD CALHM2 CALU CAMK2B CAMTA1 CAP2 CAPN2 CAPN9 CASP4 CAV1 CAV2 CCDC28A CCK CCN1 CCN5 CCNB1 CCNG2 CCT6B CD24 CD36 CD44 CD55 CD58 CDC14B CDC20 CDC25B CDC25C CDC50A CDCA8 CDH3 CDK1 CEACAM1 CEACAM5 CEMIP CENPA CENPE CENPF CEP55 CERK CFAP44 CFB CFDP1 CHEK1 CHI3L2 CHMP2B CHN1 CLGN CLIC3 CLIC4 CLMN CNGA1 COL21A1 COL3A1 COL4A5 CP CPB1 CREB3L2 CRH CRISP3 CRLF3 CRYZ CSAD CSE1L CSNK1A1 CSTB CT55 CTNND2 CTPS1 CTSB CTSC CTSH CTSL CTSS CTSV CXCR4 CYB5A CYP1A1 CYP1B1 CYP3A5 DAPK1 DCLK1 DENND1A DHFR DHRS2 DHRS3 DIO1 DMP1 DNAJC12 DNAJC3 DNM3 DNMBP DPYD DRD1 DSG2 DTNA DTX4 DUSP1 DUSP10 DUSP2 DUSP4 DUSP5 DUSP6 ECI2 EEF1D EFEMP1 EFHD1 EGFR EGLN3 EGR2 EGR3 EIF2S1 EIF5A ELAC2 ELF3 EMP1 ENC1 ENDOD1 ENO1 EPAS1 EPB41L1 EPPK1 ERBB4 ERLIN2 ERO1A ERO1B ESPL1 EVL EYA2 FABP5 FAM114A1 FAM13A FAM174B FAM3C FASN FAXDC2 FCGRT FECH FGD6 FGF13 FHL2 FKBP11 FMO5 FN1 FOLH1 FOLR1 FOXM1 FRY FTH1 FTL FZD7 GABARAPL1 GABBR2 GABRG2 GAD1 GAL GALNT1 GALNT10 GALNT6 GAREM1 GCN1 GDPD3 GEM GFRA1 GGH GHR GNB5 GNE GOLM1 GOT1 GPC4 GPR87 GPRC5A GPS1 GPSM2 GRB14 GSTA1 GTSE1 HBE1 HEXIM1 HEY1 HILPDA HJURP HK2 HLA-B HLA-C HLA-DQB1 HLA-DRA HLA-DRB1 HMGCR HMMR HNRNPH1 HOPX HOXA1 HOXA5 HPGD HS2ST1 HSD17B11 HSD3B1 HSF2 HSPA13 HTR1F ID1 ID4 IFI44 IFI44L IFNGR2 IGF2BP2 IGFBP3 IGFBP5 IL1RAP IL1RN IL20RA IL27RA IL33R ILF3 INAVA INHBA INPP4B INSR IRF1 ISG15 ITGA2 ITGA6 ITGA8 ITGB4 ITPR1 KAT2B KCND3 KCNE4 KCNS3 KCTD3 KHDC4 KIF11 KIF13B KIF14 KIF18A KIF20A KIF2C KIF4A KIF5C KLC1 KLF2 KLF5 KLF7 KRT20 KRT23 KRT4 KRT8 L1CAM LAMB1 LAMC2 LAMTOR3 LCN2 LDOC1 LIMCH1 LMBRD1 LMNB1 LMO4 LOXL1 LPIN1 LPP LRP4 LRP8 LUC7L3 LXN MAFB MAFF MAGED1 MAK16 MALL MAOA MAP3K5 MAP7 MAT2A MATN2 MB MCM10 MCM2 MCM4 MDK MED13L MFSD1 MGLL MGP MIPEP MKI67 MMP1 MMP10 MMP16 MORC4 MOSPD1 MPDZ MPHOSPH9 MPPED2 MPZL2 MSH6 MT1X MUC5AC MXI1 MYBL1 MYBL2 MYG1 MYLIP MYO15B MYO1D NACA NAP1L1 NAV2 NCAPG NCAPH NCBP1 NDC80 NDRG1 NECTIN3 NEDD9 NELL2 NFIL3 NHERF1 NMB NMT2 NOSIP NPAS3 NPC2 NR2F1 NR3C1 NR3C2 NRCAM NRIP1 NRP1 NSD2 NUP85 OAS3 ODC1 OGFOD3 OPLAH ORAI2 OXCT1 OXTR P2RY2 PAH PAK2 PALLD PALMD PAM PAWR PBK PBX1 PCBP2 PCDH7 PCDH9 PCP4 PCSK2 PDE4DIP PDGFRL PDK4 PDP1 PDS5B PDZRN3 PERP PFAS PGD PGRMC2 PHLDA1 PIK3R3 PIM1 PIR PLA2G10 PLAUR PLCB4 PLEKHS1 PLIN2 PLK2 PLS1 PMP22 PMS1 PODXL POLE2 POLG2 POLI POLQ PPARG PPFIBP2 PPM1G PPP1R3C PRC1 PRKAR2B PRKCA PRKDC PRSS23 PSCA PSRC1 PTGS1 PTK2 PTP4A2 PUDP QDPR QKI QPCT QSOX1 RAB11FIP1 RAB27A RAB31 RABGAP1L RAD50 RAD54B RAI14 RAMP1 RASGRP1 RBM4B RBM8A RBPMS RECQL4 RECQL5 RET RETSAT REV1 RFTN1 RFX5 RGCC RGS16 RGS2 RHBDF2 RHOBTB3 RIGI RIN2 RNASE4 RND1 ROCK2 RPL18 RPL31 RPP40 RPS11 RPS17 RRAGD RRM2 RUFY3 RUNX1T1 RUSC1 S100A2 S100A4 S100A6 S100A7 S100A8 S100A9 S100P SAMD4A SAXO6 SCARB2 SCGB2A1 SCNN1A SDC2 SEC22B SEC24D SECTM1 SELENOP SELL SEMA5A SERHL2 SERP1 SERPINA1 SERPINA5 SGCG SGPP1 SHMT1 SIGLEC15 SINHCAF SIRT7 SLC1A1 SLC26A2 SLC27A2 SLC29A2 SLC29A3 SLC2A1 SLC2A3 SLC39A8 SLC44A4 SLC5A6 SLC6A6 SLC6A8 SLC7A2 SLCO3A1 SLITRK5 SLPI SMAD3 SMCO4 SNRNP35 SOX9 SPAG4 SPAG5 SPANXC SPATS2L SPC25 SPDL1 SPOCK1 SPRR1B SPRY1 SQLE SRD5A3 SRI SRR SRSF5 SSPN SSX2IP ST3GAL5 STAT1 STEAP1 STIL STK17B STK39 STMN1 STUM STXBP1 SUPT3H SYBU SYCP2 TACC1 TANC2 TBC1D30 TBL1X TCF7L2 TCHH TCN1 TEAD4 TEFM TES TESC TFAP2C TFF2 TFPI2 TGFA TGFBI TGM2 THBD TIGAR TIMELESS TIMP1 TIMP4 TIPIN TK1 TKT TM4SF1 TMBIM1 TMED5 TMEM123 TMEM165 TMEM45A TMEM97 TMPRSS11E TMPRSS4 TMX4 TNFAIP2 TNFRSF21 TNFSF10 TNIK TNS3 TP53I3 TPM1 TPM2 TPP1 TPX2 TRAF5 TRAK1 TRIM2 TRIM31 TRPS1 TSC22D2 TSKU TSPAN12 TSPAN5 TSR1 TTC39A TTK TUBA1A TUBGCP5 TXLNA TXNIP UBE2S UGCG UGDH ULK2 UPK1A UPK1B UPK3B VAMP1 VEGFA VGLL1 VILL VIM WASL YIPF1 ZBTB43 ZFP36L2 ZNF117 ZNF165 ZNF174 ZNF222 ZNF277 ZNF280D ZNF329 ZNF354A ZNF365 ZNF415 ZNF750 ZNF804A ZSCAN18 ZWINT

Column: ncomms10442-s2.xlsx-Column_H-Unnamed_1
Caption: Supplementary DataSupplementary Data 1. Affymetrix analysis in tumour derived CD133hi/CD44lo vs CD133lo/CD44lo cells (GSE69280)
Genes (317): ABCC3 ABCC4 ABCG2 ABHD2 ABLIM1 ACSL1 ADIRF ADM ADORA2B AK4 AKAP12 AKAP9 AKR1C3 ALDH3B1 AMIGO2 ANGPTL4 ANK3 ANKRD26 ANXA1 AOPEP APLP2 APOBEC3B APOD APOOL AQP3 AREG ARL14 ASNS ASPH ATP13A3 ATP2B4 ATP8A1 B4GALT4 BNIP3L BPIFA1 BST2 BTG2 C5 CA2 CACNB2 CADM1 CAPN2 CASK CAST CAV1 CAV2 CCK CCN5 CD302 CD36 CD44 CD47 CD58 CDC50A CDH12 CDH3 CDK14 CDV3 CEACAM1 CEACAM5 CEACAM6 CEMIP CEP83 CFD CFLAR CHPT1 CLGN CLTB COL2A1 COL5A2 CP CPE CPLANE1 CRISP2 CSTB CTNND2 CTSV CYP3A5 DAAM1 DDX60 DHRS2 DNM3 DRAM1 DSG2 DST DUSP10 DUSP5 DUSP6 EGFR EGLN3 EMID1 EMP1 ENO2 EPB41L1 EPB41L2 ERO1A EYA2 F2RL1 FABP5 FAM13A FEM1B FHL2 FLNB FNDC3B FOLH1 FOLR1 FTH1 FTL FUT8 GAD1 GAL GAREM1 GCHFR GEM GLUL GPR87 GPRC5A GREB1 GSTM3 HBEGF HERC6 HLA-B HOMER1 HPGD HSD3B1 HSPA13 ID2 IFI27 IFI35 IFI44 IFI44L IFIT1 IFITM1 IGF1R IGFBP3 IGFBP5 IL1R1 IL1RAP IL1RN IL20RA INHBA INPP4B ISG15 ISG20 ITGA2 ITGA6 ITPR2 KCNE4 KCNJ8 KCNK1 KLF6 KLHL24 KLK11 KRT19 KRT20 KRT23 KRT4 KRT7 KRT81 LAMC2 LCN2 LMNB1 LOXL1 LRP4 LXN LYST MAFB MAGEA3 MALL MAP3K5 MEIS2 MFAP3L MGP MMP1 MMP10 MTSS1 MUC16 MUC5AC MX2 MXI1 MYC NAV2 NDRG1 NEBL NECTIN3 NELL2 NEU1 NIBAN1 NR2F1 OAS1 OAS3 OASL OXTR PALLD PALMD PAM PCLO PDGFC PDLIM5 PFKFB3 PFKP PHLDA1 PICALM PKIA PKM PLAUR PLBD1 PLEKHS1 PLIN2 PLOD2 PLSCR1 PMEPA1 PMP22 POLQ PON2 POR PRKCA PRSS23 PTGER4 PTGES PTGS1 QKI QPCT RAB27A RAB27B RAB31 RABGAP1L RAD54B RAI14 RAMP1 RAMP3 RASGRP1 RBPMS RETREG1 RRAGD RSF1 RUNX1T1 S100A2 S100A4 S100A7 S100A8 S100A9 SAMD4A SCGB2A1 SDC2 SEC14L1 SELENOP SEMA3C SERPINA1 SERPINA3 SERPINA5 SFXN3 SGK1 SH3BGRL3 SIGLEC15 SLC27A2 SLC27A6 SLC2A1 SLC2A3 SLC35F2 SLC6A14 SLC6A6 SLIT1 SLPI SMCO4 SOX4 SPAG4 SPOCK1 SPP1 SPRR1B SPTLC2 SRD5A3 ST3GAL5 STAT1 STAU2 STC1 STEAP1 SYCP2 TBL1X TCF7L2 TCN1 TFAP2A TFF2 TGM2 THBD THBS1 TIMP1 TIMP2 TIMP4 TLE4 TM4SF1 TMEM45A TMPRSS11E TMPRSS4 TMSB10 TMT1A TNFRSF21 TNFSF10 TNIK TNKS2 TPD52L1 TPK1 TRAF5 TSC22D2 TUBB6 UPK1B UPP1 VAT1 VEGFA VILL VPS37A XAF1 ZDHHC3 ZFP36L2 ZNF117 ZNF654 ZNF804A
